Paper: PMC4980490
Source: Rummagene, which extracts columns of genes from supplementary tables. Genes are given as human symbols even where the study used another organism, and not in the table's order.

Column: ncomms12364-s4.xlsx-Hoja1-Gene_name; ncomms12364-s3.xlsx-Hoja1-Gene_name
Caption: Supplementary Data 3List of candidates that alter the NHEJ/HR balance corrected by cell cycle distribution
Genes (327): DRAXIN, DIAPH3, ERGIC2, RENBP, RNF6, NUBP1, CEND1, NECTIN1, CEP83, MCM6, OR52W1, SLBP, ZNF227, CYP2D6, SMAP1, CA1, SCYL2, USP6, POLR1E, VPREB3, CNTNAP3, RPLP2, FAM187B, DUSP18, LRRC10, CCT8, PTPRC, DCTN3, STRN4, SMNDC1, DLC1, MRPL30, SAMTOR, GATAD2A, DCUN1D4, GSE1, OTUD1, ZNF114, HSPA1B, ZNF710, DNAAF19, FAM47B, GMNN, VHL, MCMBP, HEXA, ASIC4, CPXM2, HAND1, SPINT2, RPL27, FAM90A1, SNRPN, TMEM176B, MAP3K15, STOX1, ELP6, SF1, RPL37, RNF7, IQCF1, GTF3C2, MOCS1, FAN1, IRF2BPL, NPHP3, DEF8, PSIP1, ANKRD34C, NPM3, PARL, TESK2, AMPH, SLC45A3, PDE1C, TBK1, CCDC110, DCST1, NDUFA5, ITPA, FMO3, FYN, PSMB6, ITPRID2, MAP2K4, TAF9, HACE1, ITGAE, MEF2B, NDUFB6, CACNA2D1, BPIFC, PPP1R3A, IKZF4, CCDC39, SUPT6H, OR8D2, FHOD3, MRPS16, LTK, CYLC2, PSCA, KCNK17, TEX101, HACD1, ENTPD6, TTC17, HNRNPD, MAGEB4, MAK, CCAR2, NAP1L1, PTGES3, SRP9, CRACR2A, PIWIL2, TRIP13, COL26A1, TRDMT1, ZNF121, PRAMEF4, THEM5, MKNK1, PSG6, TPM4, PSG11, PAIP1, C17orf107, RBL2, RPL34, GOLGB1, NABP1, RBAK, C2orf80, SNRNP40, CCDC185, SCCPDH, UQCC6, PPM1M, VWA1, RNF213, MXI1, OSBP2, SGCA, TRAM1L1, ARL6IP4, H2AC19, SIK1, FH, POC1A, CXCL16, CCNJL, WTAP, ZNF226, KLF4, ACSS3, CDHR5, ADRA2B, DDI2, LGALS12, KCNJ14, LDB1, LRRC17, ASAP2, HPRT1, SBK1, ATP2B1, FARSB, KLK2, ZNF33A, GRP, RPL39, SLC22A13, INCENP, GATA3, WARS1, IRX6, SNX30, DUSP1, PRPF8, VWA3A, MAFF, CLIC2, PLAAT5, ACSL4, EDRF1, TBC1D9, OPN3, ABHD6, TRIM34, KCTD20, TACC2, CFAP141, EIF3A, NR4A1, CCL22, SMARCA2, LAMB4, RBMX, VTI1B, C15orf62, SF3B2, RPS5, IARS1, PAG1, DCLRE1C, SNU13, RBMXL2, FGF17, ISCA1, SP140L, SRGAP2C, ZXDB, NEDD4L, P2RX6, DCAF12L1, ANTXR2, GRIA2, BHLHE40, TRIB2, RNF122, TCF4, EXOSC3, PSMB1, MAP4K5, MYL6, MRGBP, RBBP9, LRRFIP2, TAS2R1, KIF5B, NR1I3, BCL2, TACC1, TTC7B, KIR2DL4, PSMD1, TSTD2, S1PR3, CXCL1, JMJD1C, KMT2E, OPRL1, NAPEPLD, AARSD1, ACACB, GPR17, DRD5, CCDC28A, TMCO4, CTSL, C1GALT1C1, LZTFL1, RADIL, MAGEA11, SLC23A1, CRY1, FMO2, COA8, GPRC6A, HNRNPH1, CSAG2, ATG4C, INSYN2B, BBS9, HOXD12, AMBN, FKBP7, PERP, PCARE, PTRH2, PRAMEF8, RELB, FHIP2B, RBBP6, SMARCB1, INO80, BCL2L1, RPS9, FERMT2, C1QBP, H2BC21, UBL7, OR8G1, ERMP1, SLC6A15, C1orf56, SACK1F, DLG1, CAMSAP2, PACC1, CHCHD5, NTN4, TNFSF8, PPP1R26, MAGEB1, FBXO38, TECR, H2BC5, LGALS9, SLC9B1, GTF2IRD2B, ABCC5, IL16, MAGOH, ACOT4, PPM1L, OR5I1, SLC35B3, MS4A7, PARVB, LYG1, RAB4A, ZNF354A, LCE5A, TK2, CRIP2, FOXR1, TNFSF11, ZNF451, EIF3B, CENPE, SCNN1A, PGM1, TBX2, MIS18BP1, GOPC
